Source: Rummagene, which extracts columns of genes from supplementary tables. Genes are given as human symbols even where the study used another organism, and not in the table's order.

Genes (35): ADCY5, ADCY7, C3AR1, C5AR1, CCL19, CCL21, CCR1, CCR2, CD4, CXCL10, CXCL16, CXCL2, CXCR4, FGR, FPR1, FPR2, FPR3, GNAI1, HCAR3, HCK, ICAM1, ITGAM, ITGB2, LPAR1, LYN, MMP9, NPY1R, PIK3CG, PIK3R5, PPARG, PTGER3, PTPRC, RAC2, SYK, VAV1
Column: mmr-15-04-2039.nxml--Gene_symbol
Caption: the PPI network, 35 nodes with a degree ≥20 were regarded as key genes (**Table I**)  Key nodes in the protein-protein interaction network with degrees ≥20SYKLYNPIK3CGVAV1CXCR4ICAM1CCR2MMP9LPAR1CCR1GNAI1FPR2ITGAMRAC2CXCL10PIK3R5ADCY5ADCY7CXCL16HCKITGB2FPR1PTGER3CD4CXCL2CCL19FPR3PPARGC5AR1CCL21HCAR3C3AR1PTPRCFGRNPY1R

Paper: PMC5365012
